Paper: PMC10937638
Gene lists read by software from the paper's tables and supplementary files (Rummagene). Names were converted to human gene symbols, whatever the organism studied; row order is not kept.

Column: 41598_2024_55960_MOESM1_ESM.xlsx-S09-Gene_symbol; 41598_2024_55960_MOESM1_ESM.xlsx-S09-Ensembl_gene_ID
Genes (26): ADH1B, ADH1C, ADH5, ADH6, ADHFE1, AFMID, ALDH1L1, ALDH1L2, AOC2, BHMT, BHMT2, CYP19A1, CYP51A1, DMGDH, ESD, MTHFD1, MTHFD1L, MTHFD2, PHGDH, PIPOX, PSAT1, PSPH, PTGR3, SARDH, SHMT2, SLC7A5
